Gene lists read by software from the paper's tables and supplementary files (Rummagene). Names were converted to human gene symbols, whatever the organism studied; row order is not kept.

Genes (14): C1QA, C1QB, C1QC, C1R, C1S, C3, C3AR1, C5AR1, C5AR2, CD59, CFD, CFH, CFP, CR1
Column: 40246_2019_199_MOESM1_ESM.docx-1-Gene_Symbol
Caption: before and after elimination of adapters and retained reads percentages were tabulated (Additional file **1**)  Figure S1. Gene network analysis. Chemokine signaling pathway (red color spheres), complement and coagulation cascades pathway (green color spheres) and cytokine-cytokine receptor interactions pathway (blue color spheres). Figure S2. A. Extract transcript clusters by expression profile by cutting the dendrogram. B. Principle component analysis, X and Y axis show principle component 1 and principle component 2 that explain 98% and 2% of the variance. Table S1. Human normal and AMD of paired-end raw data before and after removal of adapters and retained reads percentages. Table S2. List of complement cascade pathway genes, UniProtKB, gene symbol, GenBank id, Gene name, logFC, p-value KEGG pathways. Table S3. List of Cytokine signaling in immune system pathway genes, UniProtKB, gene symbol, GenBank id, Gene name, logFC, p-value KEGG pathways. (DOCX 920 kb)

Genes (43): ADAR, ARAF, B2M, CD4, CNTF, EIF4G3, FGF10, FN1, FRS2, GBP2, HLA-DPA1, HLA-DQA1, HLA-DQB1, HLA-DRA, HLA-DRB1, HLA-DRB5, HLA-E, ICAM1, IFI27, IFI30, IFITM1, IFITM2, IFITM3, IL13RA2, IL18R1, IL1R1, IL2RA, IL33, IL7R, IQGAP1, IRF8, OSM, PELI3, PRTN3, PTAFR, SOCS1, SOCS2, STAT5A, TEK, TNFRSF11B, TNFRSF1A, TRIM38, TRIM68
Column: 40246_2019_199_MOESM1_ESM.docx-2-Gene_Symbol

Genes (15): ACKR3, ACKR4, CCL13, CCL19, CCL2, CCL21, CCL3, CCL4, CCR1, CCR5, CXCL10, CXCL16, CXCL9, CXCR6, PPBP
Column: 40246_2019_Article_199.nxml--Gene_symbol
Caption: to the cascade pathway, and cytokine signaling in immune system pathways. CCL3, ACKR4, CCL19, CCL**2**  List of chemokine receptors bind chemokines pathway genes, UniProtKB, gene symbol, GenBank id, Gene name, logFC, p value KEGG pathwaysCCL3ACKR4CCL19CCL2CXCL10PPBPCXCL9CCL13CCR1CCL21ACKR3CXCL16CCR5CCL4CXCR6

Paper: PMC6425613
